Paper: PMC11284698
Gene lists read by software from the paper's tables and supplementary files (Rummagene). Names were converted to human gene symbols, whatever the organism studied; row order is not kept.

Column: CCR-20-E290224227533.nxml-Appendix_1-Search
Genes (19): RPS20, RPS26, RPS17, RPS28, RPS18, RPS21, RPS19, RPS15, RPS24, RPS23, RPS13, RPS29, RPS5, RPS25, FAU, RPS16, HTR1E, RPS27, PSMD1
